Paper: PMC3304404
Source: Rummagene, which extracts columns of genes from supplementary tables. Genes are given as human symbols even where the study used another organism, and not in the table's order.

Column: bjc201224x1.pdf-4-Unnamed_0
Caption: Click here for additional data file
Genes (7): AREG EGF EGFR GAPDH NRG1 NRG2 VIM
